Paper: PMC3686148
Gene lists read by software from the paper's tables and supplementary files (Rummagene). Names were converted to human gene symbols, whatever the organism studied; row order is not kept.

Column: MI2013-320724.pdf-1-Unnamed_0; MI2013-320724.nxml--Myokine
Caption: to adipocytes [46], while most adipo-myokines are higher expressed in adipocytes compared to myotubes (**Table 3**)  Concentrations of various factors in conditioned medium from primary human adipocytes and primary human myotubes. Primary human skeletal muscle cells were differentiated for 5 days and primary human preadipocytes were differentiated for 14 days in vitro to mature cells. During the last 24 h cells were incubated with serum-free medium to obtain conditioned medium. Concentrations of secreted factors from cells within this conditioned medium were analyzed by enzyme-linked immunosorbent assay. Data are means ± SEM, n ≥ 3ChemerinDPP4IL-6IL-8MCP-1MyostatinPEDFVEGF
Genes (12): SERPINE1, IL7, FGF21, ANGPTL4, FSTL1, SERPINF1, IL15, BDNF, CCL2, LIF, VEGFA, IL6

Column: MI2013-320724.nxml--Secreted_factor
Genes (5): IL6, CCL2, DPP4, SERPINF1, VEGFA
